Gene lists read by software from the paper's tables and supplementary files (Rummagene). Names were converted to human gene symbols, whatever the organism studied; row order is not kept.

Genes (197): ABCA1 ADGRE2 ALPK1 ANKRD22 ANPEP AQP9 ARRB1 ASGR2 AXL B4GALT1 BATF2 BEX3 BLVRA BST1 C1QA C1QC CACNA1A CASP5 CCL2 CCL8 CCR1 CD274 CD36 CDKN1A CDKN1C CEACAM1 CIMAP1B CLEC12A CLEC12B CLEC4D CLEC4E CLEC7A CREB5 CSF3R CTSL CXCL10 CXCL11 CXCL5 DDX60 DEFB1 DHRS9 DHX58 DMXL2 DOCK4 DRC8 EIF2AK2 ENPP2 ERICH3 ETV7 FCGR1A FCGR2A FFAR2 FMNL2 FPR2 FRMD3 FYB1 GBP1 GBP4 GLUL GPBAR1 GPR84 GRIN3A GUCY1A1 GUCY1B1 H1-0 H2BC21 HERC5 HES4 HESX1 HLA-DRB3 HLA-DRB4 HLA-DRB5 HSPA6 IDO1 IFI44 IFI44L IFIH1 IFIT1 IFIT2 IFIT3 IFIT5 IGSF6 IL1RN IL4I1 IRAK3 ISG15 JAK2 JUP KCNE3 KCNJ15 KCNJ2 KCTD14 KIAA1958 KIF13A KMO LAMP3 LGALS3BP LILRA1 LILRA2 LILRA3 LILRA5 LILRA6 LILRB3 LRG1 LRRK2 MARCHF1 MARCKS MILR1 MS4A4A MS4A7 MSR1 MTMR11 MX2 MXD1 MYLK MYOF MYOM2 NAMPT NBPF10 NBPF14 NBPF26 NBPF9 NDUFC2 NDUFC2-KCTD14 NEXN NFE2 NLRC4 NLRP3 NPL NRIP1 OAS1 OAS3 OASL OSCAR P2RY12 P2RY13 P2RY6 PARP9 PILRA PLA1A PLA2G4A PLA2G4C PLK2 PTPRE RGL1 RICTOR RIGI RIN2 RNF144B RNF24 RSAD2 S100P SAMD4A SAMD9L SAMSN1 SEPTIN4 SERPINB1 SERPING1 SIGLEC1 SIPA1L2 SLC22A4 SLC25A37 SLC8A1 SMAD1 SMPDL3A SRGN STK17B STX3 TAGAP TCF7L2 TCN2 TDRD7 TENT5A TFEC TGM1 TIMP1 TLR1 TLR4 TLR7 TMEM140 TMEM144 TMEM255A TMT1B TMTC1 TNFAIP6 TNFRSF10C TNFSF10 TNFSF13B TNS1 TRIM6 TYMP USP25 WTAP XAF1 ZCCHC2 ZEB2 ZNF366
Column: Table_1.xlsx-S3-DEGs-Unnamed_114

Genes (48): ADGRA2 ADGRF4 B3GNT2 CABP1 CALHM4 CDH20 CHIA CKMT1A CNTNAP5 COL4A5 CRKL CYP19A1 DTX4 EGFL8 ELAVL4 FAM220A FAM78B FER1L6 FGF20 GNA13 GRIA1 GULP1 H2BC12 HMGB4 JAZF1 LIFR LIPT1 LRATD1 MASP1 MGAT2 MMGT1 MS4A8 NBL1 NDNF NR2F2 P2RY8 PCDH7 PCDHA4 PTGES3L-AARSD1 RGMA RNF43 UGT3A1 UPP1 URGCP-MRPS24 VANGL2 ZBTB2 ZNF460 ZNF805
Column: Table_1.xlsx-S3-DEGs-Unnamed_116

Genes (429): ABHD14A ACADS ACAP3 ACCSL ACHE ACTN3 ACY1 ADAM15 ADCK5 ADCY6 AEBP1 AK1 ALDH4A1 ALKBH7 AMDHD2 ANAPC11 APRT AQP7 ARHGAP23 ARMC5 ARMC6 ASB2 ASL ATAD3A ATG2A ATG4D ATP1A3 ATP5F1D AURKAIP1 B3GNT8 B4GALT2 BAIAP3 BLVRB BMP1 BOLA2 BOLA2B BOP1 BRF2 C1QA C2 C22orf15 C2CD4D C3 CACFD1 CCDC154 CCDC183 CCDC40 CCDC85B CCDC86 CCL3 CD320 CD7 CDC34 CDCA5 CDK3 CDT1 CEBPD CFAP119 CHMP1A CHRNA6 CHST13 CHTF18 CIB2 CLDND2 CLIP2 CLUH CMTM3 CMTM5 COL6A2 COL7A1 CPSF1 CRACR2B CSRNP1 CTSW CTU1 CUEDC2 CXCR3 CXCR5 CYBA CYP2D7 DAPK3 DCHS1 DEGS2 DGCR6L DLGAP3 DMPK DNAI2 DNLZ DOCK6 DPP7 DUS3L DVL1 DYRK1B E2F1 EBP ECE2 EIF4EBP1 ELOB ELOF1 EMC9 EMID1 ENG ENHO ENKD1 EPX ESRP2 ETV3L EYA4 F2RL3 FAM174C FAM3D FAU FBXL6 FBXO2 FBXO6 FBXW5 FBXW9 FGF17 FKBP8 FLG FLNA FLRT1 FLT3LG FNDC11 FOLR2 FSCN2 FUOM GALK1 GAMT GAS2L1 GCAT GEMIN4 GFUS GINS3 GLI4 GPR162 GPX4 GRAP GRID2IP GRK6 GSDMD GSTP1 GUCA1B GUK1 GZMM H1-4 H2AC20 H4C11 H4C2 H4C5 HAGHL HBM HBQ1 HDAC11 HDGFL2 HELZ2 HGH1 HMCN2 HRAS HSD3B7 HSFX1 HSPBP1 IFI27L2 IFI35 IFI44L IFI6 IFIT1 IL40 INF2 INTS1 INTS5 IPO4 IRF7 ISG15 ISOC2 ITGA7 ITIH1 ITM2C IZUMO4 JMJD8 JOSD2 KCNH1 KCNH2 KCNK16 KCNK7 KCTD19 KIF18B KIFC1 KIFC2 KLC2 KLF1 KLHDC7B KLHL25 KRT13 KRT79 LAG3 LAMB3 LAT LENG1 LGALS1 LILRA4 LMF1 LMO2 LRRC25 LRRC45 LRRC75B LTK LY6E LY6G6F LYNX1 MAP1LC3A MAP3K11 MED16 MEGF6 MEIS3 MEN1 MFSD12 MICOS13 MIIP MLLT6 MLST8 MORN1 MPG MPND MPP2 MRC2 MRPL14 MRPL23 MRPL4 MRPL41 MRPL54 MT1X MX1 MXRA8 MYBL2 MYBPH MYH7B MYL11 MYL5 MYL6B MZB1 NAPRT NDUFA13 NDUFA3 NDUFB7 NDUFS8 NEK8 NKX6-3 NOC4L NOL12 NPEPL1 NPHP4 NR4A1 NT5M NTHL1 NTN5 OAS3 OTOF PADI6 PAFAH1B3 PAGR1 PAQR4 PARD6A PARP10 PCDHGC3 PCOLCE PCP2 PCYT2 PDCD1 PDXP PDZD4 PEMT PGA4 PGA5 PGAM5 PGLYRP1 PHLDB3 PIDD1 PIGQ PIK3R2 PILRB PKN1 PLD5 PLEC PLXNA1 PLXNB2 PNMA6A PNP PNPLA2 POLD1 POLR2F POLR2I POLRMT PORCN PPAN PPP1R15A PPP1R35 PPP1R3G PRDX2 PRICKLE3 PROB1 PSMB10 PTGDS PTGIR PTOV1 PVR PYGB R3HDM4 RASA4B RECQL4 RELL2 RENBP REX1BD RHBDF1 RHBDF2 RILP RNF5 RPL36 RPL8 RPUSD1 RRAS RSAD2 RUFY4 RUSC2 S1PR1 S1PR2 SARS2 SBNO2 SDC3 SDF2L1 SDSL SEPTIN5 SERF2 SERPING1 SH3GLB2 SHISA4 SHPK SIGIRR SIGLEC1 SLC27A1 SLC2A4 SLC2A4RG SLC33A2 SLC35B2 SLC38A12 SLC38A7 SLC39A1 SLC52A2 SLC6A9 SLC9A5 SLIT3 SMIM1 SMTNL1 SNAI3 SNX8 SPINDOC SPMIP8 SPNS1 SPNS2 SSBP4 ST6GALNAC4 STAB1 STAP2 SULT1A3 SYNGR2 SZRD1 TAS1R3 TBL3 TCEAL4 TCN2 TEAD3 TELO2 TESC TEX22 TFPT THEM6 THOP1 TMED1 TMEM150B TMEM151B TMEM160 TMEM205 TMEM256 TNFRSF4 TNNT1 TONSL TRAPPC6A TRIM47 TRMT1 TRMT2A TRMT61A TSC22D4 TSNARE1 TSNAXIP1 TSPAN4 TSPO TTC24 TUBA3D TUBA4B TUBA8 TUBB2B TUFM TWF2 TYMP TYRO3 UBB UBXN6 UNC45A UNC93B1 USP20 VILL WDR18 WDR24 WDR62 XYLT2 YIPF2 ZBTB17 ZBTB45 ZCCHC18 ZDHHC12 ZFPM1 ZGLP1 ZGPAT ZMAT5 ZNF296 ZNF446 ZNF469 ZNF593 ZNF775
Column: Table_1.xlsx-S3-DEGs-Unnamed_118

Genes (94): ABCD1 ADCYAP1R1 ADGRA2 ADGRF5 AIFM3 ANKRD24 ARHGEF25 BBC3 BRINP1 C10orf95 CALHM1 CALHM4 CARD9 CASR CCDC60 CCL5 CDCP1 CDH20 CEBPD CEP131 CTU2 CYB5D1 CYP4F8 DLK2 DTX4 EFNB1 EGFL8 EMP2 EPS8L2 EVA1B EXD3 FGF20 FGFBP2 FRRS1L FSD1 GABRP GADD45B GPD1 GPRASP3 H1-4 H4C5 HMGB4 HMGCLL1 HUNK IGDCC4 IGLL5 ITPRIPL1 LIM2 LRATD1 MASP1 MELTF MGAT2 MMGT1 MPV17L2 MRPL53 MS4A8 MYOM3 NDNF NECTIN1 NLGN4X NLRP4 NPDC1 PLCXD3 PLEKHG4B PNMA8B POLE3 PPDPF PTGDS RAB37 RCN3 RGMA RP1L1 RRP9 SHPK SLC22A17 SLC52A2 SPATA2L SPMIP5 SPNS2 SPTBN2 SSNA1 STEAP2 TEDC1 TFAP2B TMEM253 TP53I13 TREX2 UGT3A1 UNC5A UPP1 VAX1 ZBTB39 ZGPAT ZNF775
Column: Table_1.xlsx-S3-DEGs-Unnamed_120

Genes (35): ADGRL3 AQP7 ARHGAP23 BASP1 BLVRB CCL3 CMPK2 DPF1 DUSP2 DYRK3 ENHO FAM220A H2AC20 IFI27L2 IFI44L IFI6 IFIT1 IFIT3 KRT79 NDUFS8 NTN5 PALM2AKAP2 PDXP PPP1R3G PRKAA2 PROB1 RSAD2 RUFY4 S1PR1 SIGLEC1 SLC2A4 SLC39A1 SLITRK4 SYT13 ZCCHC18
Column: Table_1.xlsx-S3-DEGs-Unnamed_122

Genes (65): ACBD7 ADAMTSL1 ARHGAP28 ATP2B2 BASP1 BBC3 C19orf53 CACNA1I CAMK2N1 CCDC106 CEBPD CES5A CRB3 CYB5D1 CYP4F8 DES DNAI2 DPH1 EGFL8 FBLN2 FGF20 FGFBP2 FITM1 FRRS1L GPC1 GPD1 GPRASP3 GRID1 HBA1 HBA2 HBB HCFC1R1 INHBB INSYN1 LARGE2 LCN8 LGALS4 LIMS2 MASP1 MELTF MGAT2 MMP17 MS4A8 NBL1 NDNF NECAB2 NECTIN1 NIBAN3 NLGN4X NLRP4 NPFFR1 NR2F2 OPLAH PCDHGC5 PPDPF PSPN RGMA SPTBN4 TMC4 TMEM35A TNR TSPYL1 UPP1 VAX1 WDR90
Column: Table_1.xlsx-S3-DEGs-Unnamed_124

Genes (83): ACTN2 APOL4 ARHGAP23 C3 CCL2 CCL8 CHRNA6 CMPK2 COX14 CXCL10 CYP4A11 DDX60 DEFB1 EIF2AK2 ELF5 ENHO EPSTI1 FAP FOXD4L6 GBP1 GINS3 H2AC20 HERC5 HERC6 HESX1 IFI27 IFI27L2 IFI44 IFI44L IFI6 IFIH1 IFIT1 IFIT2 IFIT3 IFIT5 ISG15 ITIH1 ITPRIPL1 KCNH1 KCTD19 KLHDC7B LAMP3 LAP3 LMO2 LRRC4C LY6E MLPH MPP2 MS4A12 MX1 NAT8 NDUFS8 NTN5 OAS1 OAS2 OAS3 OASL OPRK1 OTOF PARP14 PIK3C2G PLA2G4E PLD5 PRKAA2 RIGI RNF217 RSAD2 RSPO2 RTP4 RUFY4 SERPING1 SIGLEC1 SLC39A1 SLITRK4 SMCO2 SMTNL1 SOCS1 SPATS2L TNFSF13B TNS1 TUBA8 USP18 XAF1
Column: Table_1.xlsx-S3-DEGs-Unnamed_126

Genes (67): APBB2 B3GAT2 B3GNT2 BAG5 CAMK2N1 CBLIF CCDC83 CCR1 CHST7 CNTD1 DTX4 EIF4EBP2 GNA13 GPRASP3 H2BC12 HAPSTR1 HBA1 HBA2 HBB HNRNPA1L2 JAZF1 KCNJ15 KLF8 LIPT1 LITAF LPGAT1 LRP10 MARCKS MGAT2 MMGT1 MRPL50 MS4A8 MYOZ2 NDNF P2RY8 PALM2AKAP2 PROB1 PSMF1 PSPN PTGES3L-AARSD1 RAB21 RGS19 RMI1 RNF43 SFRP4 SLC35G2 SLITRK4 SMNDC1 SNTB1 SPDYE1 SUMO3 THAP5 TMEM170B TMEM253 TMEM65 TSHB UPP1 URGCP-MRPS24 ZBTB2 ZFP37 ZNF14 ZNF235 ZNF41 ZNF441 ZNF460 ZNF805 ZNF83
Column: Table_1.xlsx-S3-DEGs-Unnamed_128

Genes (1543): AADACL3 AAMP AARSD1 ABCA2 ABCA4 ABCA7 ABCC12 ABCC3 ABCC8 ABCD1 ABHD14A ABHD17A ABHD8 ACADS ACADVL ACAP1 ACAP3 ACCSL ACD ACHE ACOT7 ACRBP ACTC1 ACTN2 ACY1 ADA ADAM15 ADAMTS18 ADAMTS9 ADAMTSL1 ADAMTSL3 ADAP1 ADCK2 ADCK5 ADCY2 ADCY6 ADCY8 ADCYAP1R1 ADGRB2 ADGRL3 ADISSP ADPRS ADRM1 ADSS1 AEBP1 AGPAT2 AGRN AIP AIPL1 AK1 AKR1A1 AKT1 ALDH16A1 ALDH1L1 ALDH4A1 ALDOA ALKBH5 ALKBH7 ALS2CL AMDHD2 AMER3 AMOTL2 ANAPC11 ANAPC13 ANO4 ANO8 ANO9 ANTKMT ANXA6 AP2S1 AP5Z1 APBB1 APEH APOBEC3A APOBEC3G APOL4 APRT AQP7 ARHGAP23 ARHGAP36 ARHGAP4 ARHGAP45 ARHGDIB ARHGEF1 ARHGEF10L ARHGEF19 ARHGEF25 ARID5A ARL2 ARL6IP4 ARL6IP5 ARMC5 ARMC6 ARMH1 ARNT2 ARRDC1 ARSA ASIC3 ASL ASMTL ASPSCR1 ASTN1 ATAD3A ATAD3B ATG101 ATG2A ATG4D ATP12A ATP13A2 ATP1A2 ATP1A3 ATP5F1D ATP5MC2 ATP6V0D1 AUP1 AURKAIP1 AVPR2 AXIN1 B3GALT5 B3GAT3 B3GNT8 B4GALT2 B4GALT7 BABAM1 BAIAP3 BAP1 BASP1 BATF BAX BCAM BCAT2 BCKDHA BIN1 BLOC1S1 BLVRB BMP1 BOLA2 BOLA2B BOP1 BPIFB1 BPIFB4 BRF2 BRMS1 BRSK1 C10orf71 C10orf95 C12orf57 C14orf39 C16orf86 C19orf53 C1QA C1QB C1orf94 C2 C20orf203 C22orf15 C3 C4orf54 C8orf74 CA5A CACFD1 CACNA1B CACNA1G CACNA1S CALHM2 CAMK1 CAMK2B CAPG CAPN1 CAPN11 CAPN12 CAPN9 CARMIL2 CASTOR1 CATSPER1 CAVIN3 CBR1 CCDC102A CCDC106 CCDC107 CCDC12 CCDC124 CCDC134 CCDC154 CCDC167 CCDC183 CCDC22 CCDC24 CCDC33 CCDC40 CCDC51 CCDC78 CCDC85B CCDC86 CCDC88B CCHCR1 CCL2 CCL3 CCL5 CD151 CD27 CD276 CD2BP2 CD300C CD300LG CD320 CD52 CD68 CD7 CD79B CD82 CDC34 CDC37 CDC42BPG CDHR2 CDK10 CDK3 CDK5 CDKN1A CDT1 CEBPD CELSR3 CEND1 CENPX CEP131 CES3 CFAP119 CGNL1 CHCHD6 CHID1 CHLSN CHMP1A CHPF CHRNA2 CHRNA6 CHST13 CHTF18 CIAO2B CIB1 CIB2 CIMIP2A CIRBP CISD3 CKB CLCN1 CLDN5 CLDND2 CLEC11A CLEC18C CLIP2 CLN3 CLPP CLTB CLUH CMTM3 CMTM5 CNGA3 COL15A1 COL18A1 COL1A1 COL20A1 COL22A1 COL4A2 COL5A1 COL6A2 COL7A1 COMMD4 COMT COMTD1 COPE CORO1A CORO1B CORO6 COX14 COXFA4L2 CPLANE2 CPNE7 CPSF1 CPSF4 CPT1C CRACR2B CRELD2 CRIP1 CRIP2 CROCC2 CRX CSMD2 CSRNP1 CTDSP1 CTRC CTSD CTSW CTU1 CUEDC2 CUL7 CX3CL1 CXCR3 CXCR4 CXCR5 CXXC1 CYBA CYC1 CYP27A1 CYP2D7 CYP4A11 CYSTM1 D2HGDH DAB2IP DACT2 DALRD3 DAO DAPK3 DCAF15 DCHS1 DCXR DDA1 DDOST DDX41 DDX49 DECR2 DEFA1 DEGS2 DES DEXI DGAT1 DGCR6L DGKQ DGKZ DHPS DHRS13 DIO2 DIPK1B DIPK1C DISP3 DLG4 DMBT1 DMPK DNAI2 DNAJB2 DNLZ DOCK6 DOHH DOK1 DOK2 DPCD DPF1 DPM3 DPP6 DPP7 DPYSL4 DRAP1 DRC5 DRC7 DRD1 DRD2 DSCAM DSCAML1 DUS1L DUS3L DUSP2 DVL1 DVL2 DYNC2I2 DYRK1B DYTN E2F1 E4F1 EBP ECE2 ECSIT EDF1 EEF1D EEF1G EEF2 EGFL7 EGFR EIF3G EIF3I EIF3K EIF4EBP1 EIF6 ELF5 ELMO3 ELN ELOB ELP5 EMC6 EMC9 EMID1 EMILIN1 EML2 EMP2 EMP3 ENDOG ENG ENHO ENKD1 ENO1 ENO3 ENTREP1 EPHA10 EPHA5 EPHB3 EPN3 EPS8L2 EPX ERBB2 ERVV-2 ESAM ESPN ESRP2 ESRRA ETHE1 ETNK2 ETV3L EVA1B EVI5L EVPL EXOC3L1 EXOSC5 EXTL1 EYA4 F12 F2RL3 FAAH FADS2 FADS3 FAM13C FAM174C FAM178B FAM3A FAM3D FAM50A FARSA FAT3 FAU FBXL15 FBXL19 FBXL6 FBXO17 FBXO2 FBXO24 FBXO44 FBXO6 FBXW5 FBXW9 FCGRT FCHO1 FCN2 FDX2 FEN1 FERMT3 FES FEZ1 FGF17 FGFRL1 FIS1 FIZ1 FKBP2 FKBP8 FLAD1 FLG FLII FLNA FLT3LG FLYWCH2 FMN2 FNDC1 FOLR2 FOLR3 FPGS FREY1 FRMD1 FRMD8 FRMPD2 FSCN2 FSD1 FSTL3 FUOM FUT7 FZR1 G6PD GAA GADD45B GADD45GIP1 GALE GALK1 GALNT17 GALNT18 GALT GAMT GAPDH GAS2L1 GATA1 GCAT GCHFR GCKR GDNF GEMIN4 GET3 GFAP GFER GFUS GGT1 GGTLC2 GHRHR GIMAP4 GINS3 GIPC1 GJB4 GJC2 GLI2 GLI4 GLIPR2 GMPPB GNB2 GNG10 GNGT2 GNLY GNMT GOLGA6L1 GOLGA6L2 GOLGA6L22 GOLGA6L6 GP2 GP9 GPAA1 GPC1 GPR108 GPR137 GPR162 GPR26 GPR35 GPR78 GPRC5A GPRC5C GPS1 GPSM1 GPT GPX4 GPX6 GRAP GRAPL GRID1 GRID2IP GRIK3 GRIN2A GRK6 GRM4 GRM8 GRN GRWD1 GSDMD GSG1L GSTP1 GTF2F1 GTF2IRD1 GTF3C5 GTPBP3 GTPBP6 GUK1 GULP1 GZMM H1-4 H2AC11 H2AC20 H2BC11 H4C11 H4C2 H4C5 HABP2 HACL2 HAGH HAGHL HAP1 HAUS7 HBM HBQ1 HCFC1R1 HCK HCST HDAC11 HDGFL2 HDHD5 HECW1 HELZ2 HES6 HEXIM2 HGH1 HID1 HINT2 HK3 HLA-DRB1 HMCN2 HNF1B HNF4A HNRNPCL3 HOMER3 HRAS HRG HROB HSD17B10 HSD3B7 HSF4 HSPBP1 HSPG2 HUNK HYAL2 HYAL3 HYI ICAM2 ICAM3 IDH3G IER2 IFI27 IFI27L2 IFI30 IFI35 IFI6 IFITM1 IFITM2 IFITM5 IFRD2 IGDCC4 IGFBP6 IGFN1 IGLL5 IGSF1 IKBKE IL17RC IL21R IL40 IL4I1 IL9R INF2 INKA1 INSYN1 INTS1 IPO4 IRF3 IRF7 IRF9 ISG15 ISOC2 ISYNA1 ITGA2B ITGA7 ITGB7 ITIH1 ITIH3 ITM2C ITPRID1 ITPRIPL1 IZUMO4 JMJD8 JOSD2 KANK4 KATNB1 KCNA6 KCNG4 KCNH1 KCNH2 KCNIP3 KCNK16 KCNK7 KCNN4 KCNQ1 KCNT1 KCTD17 KCTD19 KEAP1 KIAA1549L KIAA1755 KIF18B KIF19 KIF1A KIF6 KIFC2 KIFC3 KIRREL1 KLC2 KLC3 KLF1 KLF16 KLHDC3 KLHDC7B KLHL17 KLHL25 KMT5C KNCN KPNA7 KRT13 KRT26 KRT6A KRT7 KRT79 KRT86 KRTCAP2 LAG3 LAGE3 LAMA1 LAMB2 LAMB3 LAMC3 LAMTOR2 LAMTOR4 LAT LAT2 LCK LCN12 LCN8 LDHD LENG1 LGALS1 LGALS2 LILRA4 LIM2 LIMS2 LIN28B LLGL1 LLGL2 LMAN2 LMF1 LMF2 LMO2 LMTK3 LONP1 LPA LRCH4 LRFN3 LRP3 LRP4 LRP5 LRRC15 LRRC20 LRRC25 LRRC45 LRRC4C LRRC74B LRRC75B LRWD1 LSM4 LSM7 LST1 LTB LTK LY6E LY6G6F LYNX1 LYPD2 LYPLA2 MAD1L1 MAD2L2 MAF1 MAGEA9B MAMDC4 MAN2B1 MAN2C1 MAP1LC3A MAP2K2 MAP3K11 MAP3K6 MAPK11 MAPK12 MAPK3 MAPK4 MARCO MATK MATN1 MBD3 MCOLN1 MCRIP1 MCRIP2 MED16 MEGF6 MEN1 METTL26 MFSD12 MICA MICOS13 MIF MIIP MLPH MLST8 MMP11 MMP14 MMP2 MMP23B MOB2 MON1A MOSPD3 MPG MPL MPND MPP2 MPV17L2 MRC2 MRFAP1L1 MRM1 MROH2A MROH2B MRPL11 MRPL14 MRPL23 MRPL28 MRPL4 MRPL41 MRPL49 MRPL53 MRPL54 MRPL55 MRPS18A MRPS2 MST1R MT1X MTLN MUC12 MUC17 MUC2 MUC3A MUC4 MUC5AC MVD MVP MXRA8 MYBL2 MYBPC3 MYBPH MYG1 MYH13 MYH7 MYL11 MYL5 MYL6 MYL6B MYL9 MYO15B MYO1G MYO7B MYOM3 MYPN MZB1 NAALADL1 NAGLU NALF1 NANOS3 NAPRT NAT14 NAT8 NAT9 NBL1 NCAPH2 NDUFA11 NDUFA13 NDUFA3 NDUFA7 NDUFB11 NDUFB7 NDUFS8 NDUFV1 NECAB2 NEK8 NELFB NELFE NENF NEURL1 NFATC4 NFKBIL1 NHLRC4 NHP2 NIBAN2 NINJ1 NKG7 NKX6-3 NLRP6 NME2 NOC4L NOL12 NOP10 NOP2 NOP9 NOS1 NOSIP NOTCH4 NPEPL1 NPFFR1 NPM3 NPSR1 NPY4R NR2C2AP NR2F6 NR4A1 NRAP NRGN NRK NT5C NT5M NTHL1 NTMT1 NTN3 NTN5 NTRK1 NTRK3 NUBP1 NUBP2 NUCB1 NUDT1 NUDT14 NUDT18 NUDT22 NUDT8 NXF2 NXF2B OAZ1 OGDHL OGFOD3 OGFR OPCML OPLAH OPRK1 OSBPL5 OTOF OTOG P2RX6 P2RY14 P3H4 PADI6 PAFAH1B3 PAGR1 PAMR1 PAQR4 PARD6A PARP10 PASD1 PATE1 PAX7 PAXX PCBP4 PCDH1 PCDH7 PCDHB1 PCDHGC3 PCED1A PCK1 PCNX3 PCP2 PCYT2 PDCD1 PDE11A PDGFB PDLIM2 PDXP PDZD4 PDZD7 PEMT PES1 PEX16 PFKL PFN1 PGA4 PGA5 PGAM5 PGAP3 PGGHG PGLS PGLYRP1 PGLYRP4 PHB1 PHETA1 PHETA2 PHPT1 PI3 PIDD1 PIGQ PIGT PIK3C2G PIK3R2 PILRB PIP5K1C PIRT PKD1 PKD1L2 PKN1 PKNOX2 PKP1 PLA2G4E PLA2G4F PLA2G5 PLAAT4 PLCB3 PLCD1 PLD2 PLD3 PLD4 PLD5 PLEC PLEKHG4B PLEKHG5 PLEKHJ1 PLEKHM2 PLIN4 PLOD1 PLOD3 PLXNB1 PLXNB2 PMM1 PMVK PNKD PNLIPRP1 PNMA6A PNP PNPLA2 POC1A POLD1 POLD2 POLE3 POLR1H POLR2F POLR2I POLR2L POLRMT POM121L2 PORCN POU6F2 PPAN PPDPF PPFIA3 PPP1CA PPP1R12C PPP1R14B PPP1R15A PPP1R27 PPP1R35 PPP1R3G PPP2R2C PPP4C PQBP1 PRAMEF15 PRAMEF5 PRAMEF8 PRAMEF9 PRDX2 PRDX5 PRELID1 PRICKLE3 PRKAA2 PRMT1 PRMT8 PROM2 PRPF31 PRR29 PRSS36 PRSS55 PRSS8 PRX PSD PSG2 PSG4 PSG8 PSG9 PSMB10 PSMB5 PSMB6 PSMB8 PSMC3 PSMC4 PSMD3 PSMD8 PSMD9 PSMG3 PSTPIP1 PTCHD4 PTCRA PTGDS PTGES2 PTGIR PTGIS PTOV1 PTPN5 PTPRF PTPRN PTPRU PTRH1 PUF60 PVRIG PXDN PYCARD PYCR3 PYGB QTRT1 R3HCC1 R3HDM4 RAB1B RAB24 RAB33A RAB3A RABAC1 RABGGTA RACK1 RANGRF RASA4B RASAL3 RASGRP2 RASSF7 RBM10 RECQL4 RELL2 RENBP RETN REX1BD RFNG RFXANK RGL4 RGS14 RHBDF1 RHBDF2 RHOA RHOC RHOJ RHOT2 RHPN1 RILP RIN1 RING1 RNASEH2A RNASEH2C RNF123 RNF181 RNF183 RNF215 RNF31 RNF40 RNF5 RNH1 ROGDI ROR2 RPL10 RPL13 RPL17-C18orf32 RPL18 RPL18A RPL26L1 RPL28 RPL29 RPL35 RPL36 RPL7A RPL8 RPLP2 RPP38 RPS10 RPS11 RPS15 RPS19 RPS26 RPS28 RPS5 RPS6KA4 RPS6KB2 RPS8 RPS9 RPUSD1 RRAS RRP7A RRP9 RSPO2 RTL9 RUFY4 RUNDC3A RUSC2 RUVBL2 RXRG RYR1 S100A4 S1PR1 S1PR2 S1PR4 SALL1 SARS2 SART1 SAXO4 SBF1 SBNO2 SCGB2A2 SCN4A SCN5A SCRIB SCRN2 SCUBE1 SCYL1 SDC3 SDF2L1 SDF4 SDSL SELENBP1 SELENOM SELENOO SELENOW SEMA4C SEMA5B SEPTIN1 SEPTIN5 SEPTIN9 SERF2 SERPINF2 SERTAD1 SF3B5 SFTPC SGF29 SGSM2 SGSM3 SH2B2 SH3GL1 SH3GLB2 SH3TC1 SHANK2 SHARPIN SHISA4 SHISA6 SHISAL1 SHMT2 SHPK SIGIRR SIGLEC1 SIPA1 SIRT6 SIT1 SLC16A3 SLC16A5 SLC17A7 SLC19A3 SLC1A5 SLC1A7 SLC22A2 SLC25A1 SLC25A22 SLC25A39 SLC25A6 SLC26A6 SLC26A9 SLC27A3 SLC27A4 SLC2A4 SLC2A4RG SLC2A6 SLC2A8 SLC30A3 SLC33A2 SLC35B2 SLC38A12 SLC38A7 SLC39A1 SLC39A3 SLC46A2 SLC49A3 SLC4A2 SLC4A3 SLC52A2 SLC6A1 SLC6A2 SLC6A9 SLC75A1 SLC9A5 SLCO2A1 SLIT3 SLX9 SMARCD2 SMIM1 SMIM10L2B SMIM21 SMIM29 SMOX SNAI3 SNAPC2 SNRPD2 SNTG2 SNU13 SNX8 SORCS1 SPATA20 SPATA25 SPATA2L SPATA31A1 SPATA31A3 SPATA31A5 SPATA31A7 SPATA31C2 SPATA31E1 SPC24 SPHK1 SPINDOC SPINT2 SPMIP8 SPNS1 SPNS2 SPNS3 SPSB3 SPTBN2 SPTBN4 SRCIN1 SRM SRRM4 SS18L2 SSBP4 SSH3 SSNA1 SSR4 SSUH2 ST14 ST6GALNAC4 ST8SIA2 STAB1 STAP2 STARD10 STAT5A STK16 STK25 STOML2 STRA6 STUB1 STX10 SULT1A3 SUN2 SVOP SYNGR2 SYT13 SYTL1 SZRD1 TACC2 TAF6L TAGLN2 TAPBPL TARBP2 TBC1D10C TBCB TBL3 TCEA2 TCEAL4 TCIRG1 TCL1A TCN2 TEAD3 TEKTIP1 TELO2 TENM2 TESC TEX22 TEX264 TFPT TFR2 TGM1 THAP3 THAP4 THEM6 THOC6 THOP1 THSD7B TIMM10 TIMM13 TIMM17B TIMP1 TM7SF2 TMA7 TMED1 TMEM101 TMEM120A TMEM125 TMEM130 TMEM132A TMEM141 TMEM147 TMEM150B TMEM151B TMEM160 TMEM191B TMEM205 TMEM208 TMEM222 TMEM239 TMEM256 TMEM259 TMEM39B TMEM88 TMSB10 TNFRSF12A TNFRSF14 TNFRSF18 TNFRSF1B TNFRSF4 TNK1 TNK2 TNNI1 TNNI2 TNNT1 TNNT2 TNS2 TOM1 TOMM22 TOMM6 TONSL TOP3B TOPAZ1 TOX3 TP53I13 TPI1 TPM2 TPO TPRA1 TPRN TRABD2B TRAF2 TRAF7 TRAIP TRAPPC6A TREX2 TRIM29 TRIM47 TRIP10 TRMT1 TRMT2A TRMT61A TRPT1 TRPV2 TSC22D4 TSEN54 TSKU TSNARE1 TSPAN15 TSPAN19 TSPAN32 TSPAN4 TSPO TSPYL1 TSR3 TSSC4 TSTD1 TTC16 TTC24 TTLL12 TUBA1A TUBA1C TUBA3D TUBA4B TUBA8 TUBB2B TUBGCP6 TUFM TWF2 TYMP TYRO3 TYROBP U2AF1L4 U2AF2 UBA52 UBA7 UBALD1 UBB UBTD1 UBXN1 UBXN6 UCK1 UHMK1 UMOD UNC13D UNC45A UNC5A UNC93B1 UPK3A UQCC2 UQCRC1 UROD USF1 USH1C USP19 USP20 USP5 VAMP5 VANGL2 VILL VMO1 VPS16 VPS18 VPS28 VPS51 VPS9D1 WASHC1 WDR18 WDR24 WDR45 WDR46 WDR54 WDR6 WDR81 WDR83 WDR97 WFDC1 WSCD1 WT1 XAB2 XCL2 XKR5 XRCC3 XYLT2 YDJC YIF1A YIF1B YIPF2 YJU2 ZAN ZAP70 ZBTB17 ZBTB45 ZBTB7B ZBTB7C ZC3H12A ZC3H3 ZCCHC18 ZDHHC1 ZDHHC12 ZDHHC22 ZDHHC8 ZFAND2B ZFPM1 ZGLP1 ZGPAT ZMAT5 ZNF296 ZNF414 ZNF423 ZNF446 ZNF469 ZNF500 ZNF511 ZNF513 ZNF593 ZNF683 ZNF76 ZNF768 ZNHIT1 ZNRD2 ZP2 ZSCAN5B ZSCAN5C
Column: Table_1.xlsx-S3-DEGs-Unnamed_130

Genes (823): AARSD1 ABCA2 ABCA7 ABCB6 ABCD1 ABHD11 ABHD14A ABHD8 ACADS ACAP3 ACD ACER1 ACHE ACP4 ACTC1 ACTN3 ADAM15 ADCK5 ADCYAP1R1 ADPRS ADRM1 ADSS1 AEBP1 AGPAT2 AGRN AIFM3 AIP AK1 AKT1 AKT1S1 ALDH4A1 ALDOC ALKBH7 AMDHD2 ANAPC11 ANKRD24 ANTKMT APEH APRT ARAP1 ARHGAP4 ARHGAP45 ARHGEF1 ARHGEF19 ARHGEF25 ARHGEF4 ARID5A ARL2 ARMC5 ARMC6 ARNT2 ARRDC1 ARSA ARVCF ASIC1 ASL ASPSCR1 ATAD3A ATAD3B ATG2A ATP5F1D ATP6V0D1 AURKAIP1 AVPR2 B3GNT8 B4GALT2 B4GALT7 BAIAP3 BAP1 BATF BAX BBC3 BCAT2 BCKDHA BIN1 BMP1 BOLA2 BOP1 BRMS1 BSCL2 BTBD2 C10orf95 C14orf39 C16orf86 C19orf53 C1QA C1QB C1orf122 C2 C22orf15 C2CD4D C3 CA11 CACFD1 CACNB1 CALHM1 CAPG CAPN1 CARD9 CARMIL2 CAVIN3 CCDC102A CCDC107 CCDC124 CCDC134 CCDC154 CCDC183 CCDC22 CCDC24 CCDC78 CCDC85B CCDC86 CCDC88B CCL5 CD151 CD300C CD300LG CD320 CD68 CD7 CD79B CD81 CDC20 CDCA5 CDCP1 CDHR2 CDK3 CDT1 CEBPD CELSR2 CEP131 CFAP119 CHCHD6 CHID1 CHLSN CHMP1A CHRNA2 CIAO3 CIB1 CIB2 CIC CIDEB CIMIP2A CLDN5 CLDND2 CLIC3 CLIP2 CLPP CLUH CMTM3 CNP COL6A2 COL7A1 COMMD4 COMTD1 COPE CORO1A CORO6 COX4I1 CPSF1 CRACR2B CRIP1 CRIP2 CTDSP1 CTSD CTSW CTU2 CUEDC2 CUL7 CXCR3 CXCR5 CXXC1 CYB5D1 CYBA CYC1 CYP2D7 DAPK3 DCAF15 DCHS1 DCXR DDX39A DDX49 DDX54 DEF6 DEGS2 DES DEXI DGAT1 DGCR6L DGKQ DGKZ DIPK1B DISP3 DLG4 DLGAP3 DLK2 DNAH1 DNAI2 DOCK6 DOHH DPP7 DPYSL4 DRC7 DUS3L DYNC2I2 DYRK1B E2F1 E4F1 ECE2 EEF1D EFNB1 EIF4EBP1 EIF6 ELMO3 ELOB EMC9 EMID1 EMP3 ENDOG ENG ENGASE ENKD1 ENO3 ENTPD6 EPN1 EPS8L2 EPX ERCC2 ETNK2 EVA1B EVI5L EVPL EXD3 EXOC3L1 EYA4 F2RL3 FAAH FAAP20 FAM174C FAM178B FAM234A FAM50A FARSA FAU FBXL6 FBXO2 FBXO24 FBXO6 FBXW5 FBXW9 FCGBP FCGRT FCHO1 FCN2 FDXR FES FGFBP2 FKBP2 FKBP8 FLG FLNA FLRT1 FLT3LG FLYWCH2 FNDC11 FOLR2 FOLR3 FPGS FREY1 FSCN2 FSD1 FSTL3 FUOM FUT7 FZR1 G6PC3 G6PD GADD45B GADD45GIP1 GALK1 GAMT GANAB GDI1 GEMIN4 GFUS GIPC1 GIPR GIT1 GJC2 GLI4 GMPPB GNB2 GPAA1 GPD1 GPR108 GPR137 GPR162 GPR35 GPS1 GPX4 GRAP GRID1 GRID2IP GRK6 GRN GSDMD GSTP1 GTF2H4 GUCA1B GUK1 GZMM H1-4 H4C11 H4C2 H4C5 HAGHL HBM HBQ1 HCFC1R1 HCST HDAC11 HDGFL2 HELZ2 HEXIM2 HGH1 HIRIP3 HK3 HLA-DRB1 HLA-G HRAS HROB HSD17B10 HSD3B7 HSF4 HSFX1 HSPBP1 HUNK HYAL2 HYAL3 ICAM3 IFI35 IFITM2 IFRD2 IGDCC4 IGLL5 IGSF8 IKBKG IL40 IL9R INKA1 INTS1 INTS5 IPO4 IRF7 ISG15 ISOC2 ISYNA1 ITGA2B ITGB7 ITM2C IZUMO4 JOSD2 KATNB1 KCNK16 KCNK5 KCNK7 KCNN4 KCTD17 KCTD19 KEAP1 KIF19 KIFC1 KIFC2 KLC2 KLC4 KLF16 KLHDC7B KLHL25 KMT5C KRT7 LAG3 LAT LDHD LENG1 LENG8 LGALS1 LGALS2 LGALS3BP LIM2 LIMK1 LIMS2 LLGL1 LMAN2 LMF1 LMF2 LMO2 LMTK3 LONP1 LRCH4 LRFN3 LRRC25 LRRC45 LRRC75B LRWD1 LSM7 LTK LY6E LY6G6F LYL1 LYPD2 MAMDC4 MAN2B1 MAP1LC3A MAP2K2 MAP2K7 MAP3K6 MAPK11 MATK MBD3 MC1R MCRIP1 MCRIP2 MED16 MEGF6 MEIS3 MEN1 METTL26 MFSD12 MGAT2 MICOS13 MIF MIIP MLLT6 MLST8 MMP11 MMP17 MMP9 MON1A MORN1 MOSPD3 MPG MPND MPP2 MPV17L2 MRM1 MRPL14 MRPL23 MRPL41 MRPL53 MRPL54 MRPS18A MT1X MUC4 MXRA8 MYBL2 MYBPH MYH7B MYL11 MYL5 MYL6B MYO15B MYO18A MYO7B MZB1 NAALADL1 NAGLU NAPRT NAT14 NBEAL2 NCAPH2 NCDN NCLN NDUFA11 NDUFA13 NDUFA3 NDUFB7 NECAB2 NECAB3 NEU1 NEURL4 NFKBIL1 NHLRC4 NKG7 NLRP4 NLRP6 NOC4L NOL12 NPDC1 NPEPL1 NR4A1 NRGN NT5C NTHL1 NUDT14 NUDT18 NUDT8 OPLAH OTOF P2RX6 P3H4 PACS2 PADI6 PAFAH1B3 PAGR1 PAQR4 PARD6A PARP10 PAXX PCDHGC3 PCED1A PCNX3 PCOLCE PCYT2 PDCD1 PDLIM2 PDZD4 PDZD7 PEAK3 PEMT PFKL PGA5 PGAP3 PGLS PGLYRP1 PGPEP1 PHKG1 PHLDB3 PHPT1 PHYHD1 PI16 PIDD1 PIGQ PILRB PIP5K1C PKD1 PKN1 PLCB3 PLCD1 PLCD3 PLD3 PLEC PLEKHG4 PLEKHG4B PLEKHG5 PLEKHJ1 PLEKHM2 PLIN4 PLOD1 PLOD3 PLXNA1 PLXNB2 PMM1 PNMA6A PNMA8B PNPLA2 POLD1 POLE3 POLR2F POLR2I POLR2L POLRMT PORCN PPAN PPDPF PPFIA3 PPP1CA PPP1R14B PPP1R15A PPP1R27 PPP1R35 PPP4C PRAM1 PRDX2 PRDX5 PRKCSH PRMT1 PROSER3 PRSS8 PRX PSD PSMB10 PSPN PSTPIP1 PTGDS PTGES2 PTGIR PTK7 PTOV1 PTPN6 PTRH1 PUF60 PYGM QTRT1 RAB1B RABAC1 RABGGTA RAD23A RANGAP1 RASA4B RASAL3 RASGRP2 RASSF7 RBM10 RCN3 RECQL4 RELL2 RENBP RETN REX1BD RFNG RFXANK RGS14 RHOT2 RHPN1 RILP RNF40 ROGDI RPL36 RPL8 RPLP2 RPS15 RPS2 RPS28 RPS5 RPS9 RPUSD1 RRAS RRP9 RTEL1 RUVBL2 S1PR2 S1PR4 SAC3D1 SART1 SBF1 SBNO2 SCN4A SCN5A SCUBE1 SCYL1 SDC3 SDF2L1 SDF4 SDSL SELENOM SEMA5B SEMA6C SEPTIN5 SEPTIN9 SERF2 SERPINF2 SGSM3 SH3GL1 SH3GLB2 SHARPIN SHKBP1 SHPK SIGIRR SIGLEC1 SIPA1 SLC16A3 SLC22A17 SLC25A1 SLC26A6 SLC27A1 SLC27A3 SLC27A4 SLC29A4 SLC2A4RG SLC2A6 SLC2A8 SLC33A2 SLC35B2 SLC49A3 SLC4A2 SLC52A2 SLC67A1 SLIT3 SNAI3 SNAPC2 SNPH SNRNP25 SNTA1 SNX21 SNX8 SPATA20 SPATA2L SPEG SPHK1 SPINDOC SPINT1 SPMIP5 SPNS1 SPNS2 SPOUT1 SPSB1 SPSB3 SPTBN2 SPTBN5 SSBP4 SSNA1 SSR4 ST6GALNAC4 STAB1 STAP2 STARD10 STEAP2 STUB1 SULT1A3 SYNGR2 SYTL1 TAF6L TAGLN2 TAS1R3 TBC1D10C TBC1D16 TBKBP1 TBL3 TCEAL4 TCIRG1 TEAD3 TEDC1 TELO2 TEX22 TEX264 TFEB TFPT TGM1 THAP3 THEM6 THOP1 TIMM13 TMC4 TMED1 TMEM120A TMEM151B TMEM160 TMEM184B TMEM205 TNK1 TNNI2 TNNT1 TOM1 TOMM22 TONSL TP53I13 TPRA1 TPRN TRAF2 TRAIP TRAPPC6A TREX2 TRIM28 TRIM47 TRMT1 TRMT2A TRMT61A TRPM2 TRPV2 TRUB2 TSC22D4 TSEN54 TSNAXIP1 TSPAN4 TSPO TSR3 TUBA3D TUBB2B TUBGCP6 TUFM TWF2 TYMP TYRO3 UBA7 UBTD1 UCKL1 UNC13D UNC45A UNC5A UNC93B1 UPK3A UPP1 UQCC2 UQCRC1 USP20 VAMP5 VARS1 VILL VPS16 VPS28 VPS51 WDR18 WDR24 WDR62 WDR81 WFDC1 XAB2 XKR5 XPNPEP2 XRCC1 XYLT2 YDJC YIF1B ZAP70 ZBTB17 ZBTB39 ZBTB45 ZBTB48 ZC3H3 ZDHHC12 ZDHHC8 ZGLP1 ZGPAT ZMAT5 ZNF296 ZNF316 ZNF337 ZNF469 ZNF500 ZNF513 ZNF593 ZNF683 ZNF775
Column: Table_1.xlsx-S3-DEGs-Unnamed_132

Genes (39): ADGRG7 ADGRL3 B3GNT2 BAG5 BASP1 BORCS5 CLGN COL4A5 CYP19A1 FAM220A FAM78B FAT3 GNA13 H2AC20 H2BC12 JAZF1 KCNJ15 LIFR LIPT1 LITAF LRATD1 MNS1 OPCML PALM2AKAP2 PCDH7 PCDHA4 PELI2 PHACTR2 POU6F2 PRKAA2 PTGES3L-AARSD1 RNF43 SF3B5 SLITRK4 URGCP-MRPS24 VANGL2 YOD1 ZNF235 ZNF35
Column: Table_1.xlsx-S3-DEGs-Unnamed_134

Genes (609): AARSD1 ABCA2 ABCA7 ABCD1 ACADS ACAP3 ACBD7 ACD ACER1 ACHE ACP4 ADAM15 ADCK5 ADGRB2 ADRM1 AEBP1 AIP ALDH4A1 ALDOC ALKBH7 AMDHD2 ANAPC11 ANO8 ANO9 AP5Z1 APEH APRT ARHGAP4 ARHGAP45 ARHGEF1 ARHGEF19 ARID5A ARL2 ARMH1 ARRDC1 ARSA ASIC1 ASL ATAD3A ATG2A ATG4D ATP13A2 ATP2B2 ATP5F1D AURKAIP1 AVPR2 B3GNT8 BAIAP3 BAP1 BASP1 BATF BAX BCKDHA BEST4 BLVRB BOLA2 BOLA2B BOP1 BRF2 C16orf86 C19orf25 C19orf53 C1QB C22orf15 C2CD4D CACFD1 CACNA1I CACNB1 CAPN1 CAPN11 CARMIL2 CCDC102A CCDC106 CCDC107 CCDC124 CCDC154 CCDC183 CCDC22 CCDC24 CCDC33 CCDC78 CCDC86 CCDC88B CCL3 CD151 CD320 CD7 CD79B CD81 CDC34 CDHR2 CDK3 CDT1 CEBPD CELSR2 CEP131 CFAP119 CHRNA2 CHST13 CHTF18 CIB2 CLDND2 CLIC3 CLIP2 CLPTM1 CLUH CMTM5 COL6A2 COMMD5 COMTD1 COPE CORO1A COXFA4L2 CPLANE2 CPSF1 CRACR2B CRB3 CRIP1 CRIP2 CTDSP1 CTSD CTSW CTU1 CTU2 CUEDC2 CXCR3 CXCR5 CXXC1 CYB5D1 CYBA CYC1 CYP2D7 D2HGDH DAPK3 DCHS1 DDX49 DES DGCR6L DISP3 DLGAP3 DMAP1 DMPK DNAI2 DNAJC5 DNLZ DOHH DPH1 DPM3 DPP7 DPYSL4 DUS3L DVL1 DYNC2I2 E2F1 EIF4EBP1 ELMO3 ELOB EMC6 EMC9 EMID1 ENDOG ENKD1 ENO3 EPHA1 ERGIC1 ESRP2 ETNK2 EVA1B EVI5L EYA4 F12 FAAH FAM3D FAM50A FARSA FAU FBLN2 FBXL6 FBXO2 FBXW5 FBXW9 FCGBP FCHO1 FES FGF17 FGFBP2 FITM1 FKBP8 FLG FLNA FLRT1 FLT3LG FLYWCH2 FNDC11 FOLR2 FSCN2 FUOM FZR1 G6PD GALK1 GAMT GATA1 GCHFR GFER GIPC1 GIT1 GLI4 GNMT GPC1 GPR137 GPR162 GPS1 GPX4 GRAP GRAPL GRID1 GRID2IP GRK6 GRN GUCA1B GUK1 GZMM H1-4 H2AC11 H4C2 H4C5 HAGHL HBA1 HBA2 HBM HCFC1R1 HCST HDGFL2 HGH1 HK3 HMGA1 HRAS HROB HSD17B10 HSFX1 HSPBP1 HYAL2 ICAM3 IER2 IGSF8 IL17RC IL40 INHBB INKA1 INTS1 INTS5 IPO4 ISOC2 ISYNA1 ITGA2B ITGA7 JOSD2 KATNB1 KCNH3 KCNK16 KCNK5 KCTD17 KCTD19 KEAP1 KIFC2 KLC2 KLF16 KLHDC7B KLHL25 KMT5C KRT13 KRT79 LAG3 LARGE2 LAT LCN12 LCN8 LDHD LENG1 LGALS4 LIMS2 LMF1 LMF2 LONP1 LRRC25 LRRC45 LRRC71 LRRC75B LRWD1 LSM4 LSS LTB LY6G6F MAP2K2 MAP3K11 MAPK11 MC1R MCOLN1 MCRIP1 MCRIP2 MED16 MEGF6 MEN1 MFAP4 MFSD12 MICOS13 MIF MIIP MLLT6 MLST8 MMP11 MMP14 MMP17 MMP9 MOSPD3 MPG MPND MPST MPV17L2 MRC2 MROH2A MRPL23 MRPL41 MRPL53 MRPL54 MT1X MVD MXRA8 MYBBP1A MYBL2 MYBPH MYH7B MYL5 MYL6B MYO1C MZB1 NAB2 NACC1 NAGLU NANOS3 NAPRT NAT14 NBEAL2 NCAPH2 NCLN NDST2 NDUFA13 NDUFA7 NDUFB7 NECAB2 NECTIN1 NEURL4 NIBAN3 NKG7 NLRP6 NOC4L NOL12 NPDC1 NPEPL1 NPFFR1 NR2F6 NR4A1 NTHL1 NUDT1 NUDT18 NUDT22 OBSCN OPLAH ORAI3 ORM1 P3H4 PADI4 PADI6 PAGR1 PAQR4 PARD6A PAXX PCDH1 PCDHGC5 PCED1A PCOLCE PCYT2 PDCD1 PDLIM2 PDZD4 PDZD7 PEAK3 PFKL PGA4 PGA5 PGAP3 PGLYRP1 PHLDB3 PHPT1 PI16 PIK3R2 PILRB PIP5K1C PKD1 PKN1 PLCD3 PLEC PLEKHG4 PLEKHG5 PLIN4 PNMA6A PNMA8B PNPLA2 POLR2F POLR2I POLRMT PPAN PPDPF PPP1R14B PPP1R15A PPP1R35 PPP1R3G PPP4C PRAM1 PRDX2 PRDX5 PRKAR1B PRKCSH PRMT1 PROB1 PRX PSMB10 PSPN PSTPIP1 PTGDS PTGES2 PTOV1 PUF60 PXDN PYCR3 PYGB R3HDM4 RABAC1 RAD23A RAD9A RASA4B RASSF7 RECQL4 RELL2 RENBP RETN REX1BD RFNG RFXANK RHBDF1 RHPN1 RNF187 RNF215 RNF40 ROGDI RPL18A RPL36 RPL8 RPLP2 RPP25L RPS15 RPS28 RPS5 RPS9 RPUSD1 RRP9 RUVBL2 S100A1 S1PR1 S1PR2 SART1 SBF1 SBNO2 SCN5A SCYL1 SDC3 SDF4 SDSL SELENOM SELENOO SELPLG SEMA6C SEPTIN5 SEPTIN9 SERF2 SERPINF2 SFRP5 SGSM3 SH2B2 SH3GLB2 SHISA4 SHPK SIGIRR SIPA1 SLC16A3 SLC22A17 SLC25A1 SLC29A4 SLC2A4 SLC2A6 SLC33A2 SLC35B2 SLC35E4 SLC49A3 SLC52A2 SLC6A9 SLX9 SMIM1 SNAI3 SNAPC2 SNPH SNTA1 SNX8 SPATA20 SPATA25 SPATA2L SPATA31C2 SPATA31F1 SPMIP8 SPNS1 SPNS2 SPSB3 SPTBN2 SPTBN5 SSBP4 SSNA1 STAB1 STAP2 SUV39H1 SYNGR2 TAS1R3 TBC1D10C TBL3 TCEA2 TCIRG1 TEAD3 TEDC1 TELO2 TFPT TGM1 TGM3 THAP3 THEM6 THOP1 TMC4 TMED1 TMEM120A TMEM151B TMEM160 TMEM205 TMEM35B TMEM91 TNFRSF12A TNFRSF18 TNNT1 TNR TONSL TPRA1 TPRN TRAPPC6A TRIM47 TRIP10 TRMT61A TSNARE1 TSNAXIP1 TSPAN4 TSPO TSPYL1 TTC24 TUBA4B TUBB2B TUBB4B TUFM TWF2 TYRO3 U2AF2 UBXN6 UNC13D UNC45A UNC5A UPP1 USP20 VILL VPS28 VPS51 WDR24 WDR81 WDR90 XAB2 XKR5 XPNPEP2 XYLT2 YDJC YIF1B ZAP70 ZBTB17 ZBTB45 ZBTB48 ZDHHC12 ZFPM1 ZGLP1 ZMAT5 ZNF296 ZNF469 ZNF513 ZNF517 ZNF593 ZNF653 ZNF775
Column: Table_1.xlsx-S3-DEGs-Unnamed_136

Genes (66): ADCY2 ADGRA2 ADGRG7 ADGRL3 B3GNT2 BAG5 CCL2 CCL8 CCR1 CKMT1A CLGN CMPK2 COL4A5 CXCL10 CYP19A1 DEFB1 DUSP19 EIF4EBP2 ELF5 FAM220A FAM78B FAT3 FER1L6 FOXD4L6 GNA13 GRIN2A GULP1 H2BC12 HERC5 HESX1 HMGB4 IFI44 IFI44L IFI6 IFIT1 IFIT3 IFIT5 ITPRIPL1 JAZF1 LAMP3 LIFR LRATD1 LRRC4C MARCKS MMGT1 MS4A12 NAT8 PCDH7 PIK3C2G PLA2G5 POU6F2 PRKAA2 PTGES3L-AARSD1 RMI1 RNF217 RNF43 RSAD2 RSPO2 RTP4 SMCO2 SPATS2L TNFSF13B UGT3A1 URGCP-MRPS24 USP18 ZNF443
Column: Table_1.xlsx-S3-DEGs-Unnamed_138

Genes (23): DUXB FAM186B FLRT1 GPRASP3 H2BC12 HBA1 HBB HBD HNRNPA1L2 MARCKS MGAT2 P2RY8 PALM2AKAP2 PROB1 PSPN RGS19 SLITRK4 TSHB UPP1 URGCP-MRPS24 VASN ZNF41 ZNF460
Column: Table_1.xlsx-S3-DEGs-Unnamed_140

Paper: PMC10912564 (part 7 of 10)
